Gene lists read by software from the paper's tables and supplementary files (Rummagene). Names were converted to human gene symbols, whatever the organism studied; row order is not kept.

Genes (150): FSTL4, NEFM, QPCT, GBA1, METRN, FGFR1, DCC, OMG, GPR158, SPINT1, LCAT, CHST10, MATN3, QSOX2, GINM1, TRHDE, ACP2, CHST15, AP2B1, XXYLT1, XYLT1, KCTD12, PTPRM, MCAM, PCDH7, CACNA2D2, FABP7, LINGO3, CNTNAP5, RGMB, MMP24, NRXN2, PCDH17, NRN1, CORO1A, NRSN2, NXPH3, MGP, SLITRK2, ZP2, LRP1B, ENPP5, CHST1, CA11, ST8SIA5, APOC3, DIPK1C, ADAMTS2, H2BC21, SLC39A10, AMY2B, CEMIP, MGAT5, WSCD1, APOC2, SELENOF, CHST12, CDH15, CRYM, IL6ST, ATP6AP1, CA10, A4GALT, GRIA2, EFEMP2, NLGN3, CBLN4, APLP2, TMEM132D, NDRG4, B3GNT2, OLFML3, NOMO2, HS6ST1, FAT2, SCG5, PCSK1N, ADAM15, LFNG, FBLN7, FBLN2, SCN4B, SEMA3G, TMEM132C, PCSK2, LAMP2, CHGB, GALC, B3GALNT1, CBLN3, CLSTN3, PCMT1, SERPINA3, BTD, GGH, ADAM10, KIAA0319L, HSP90B1, PDGFRA, MINPP1, GRIA4, NRXN1, TIMP4, GDF11, APOC1, BPNT2, ART3, CDH7, EXTL2, CHI3L1, ATP6AP2, B4GALNT1, MGAT1, GALNT13, APOE, NFASC, ARL8B, OGN, ATRNL1, SLITRK4, CRELD2, ALDH1A1, FSTL5, CDH23, TIMP3, ST8SIA3, MMRN2, IFNAR2, CHST8, THSD4, CHL1, ST6GALNAC1, EDNRB, CNTNAP4, DPP7, NXPH1, ASPH, SEMA4B, ERP44, B4GALT1, ANGPTL2, TFRC, ROBO4, PDYN, CBLN1, PCDH9, CLSTN1, TRIL, IGLON5, HAPLN4
Column: 12014_2024_9507_MOESM4_ESM.xlsx-Sheet2-Unnamed_16

Genes (243): CTSA, NRN1, SERPINI1, PCDHAC2, ENPP5, CORO1A, CDH15, EPDR1, CHST8, TIMP3, SPINT1, PTPRN2, CHL1, TMEM59L, HS6ST1, SPON2, GRIA4, TMEM132C, APOE, NRCAM, B3GNT2, MFAP4, EXTL2, PAM, GOT1, MGAT1, SCN2B, ATP1A2, HSP90B1, NLGN2, MFGE8, PDYN, PLA2G15, PSMB1, ACP2, LAMP2, CDH7, ADAM15, DNER, ERP44, NDRG4, IFNAR2, KIAA0319L, NUTF2, TIMP4, CNTNAP2, NXPH1, MCAM, TFRC, TPI1, H4C1, CAMK2B, XXYLT1, CNTNAP5, CLSTN3, KCTD12, FSTL4, TRHDE, FAM3A, SEMA6A, PRDX6, PCMT1, LRP1B, NOMO2, CBLN3, VNN1, FBLN1, SYT1, WSCD1, ZP2, PTPRR, SEMA6C, PLTP, SERPINE2, SERPINA3, PCDH9, DPP7, SLC39A10, DDB1, LDLR, CHST12, RTN4R, APOC2, SEMA6B, GDF11, ARL8B, SEMA4B, ART3, MMRN2, CA10, FAT2, PCSK1, THSD4, EDNRB, OMG, MMP24, SCG2, CDH22, ADAM10, CBLN4, ALDH1A1, GANAB, PODXL2, SLITRK2, JAG1, SEMA3F, A4GALT, MATN3, APOC3, TMED7-TICAM2, DIPK2B, LRIG1, METRN, CDH23, AMY2B, VGF, ATRNL1, HPRT1, SEMA3G, SLITRK4, NOTCH3, CNTNAP4, DCHS1, FBLN2, IGSF21, ANGPTL2, PCSK1N, SEMA7A, PCDHGC3, LIPA, ASPH, SCG5, PCDH17, QSOX2, EXTL3, PREP, CA11, LFNG, PLBD2, SPOCK2, PCDH7, ADAMTSL2, SCG3, DIPK1C, MINPP1, CRYM, ROBO2, CLSTN1, GGH, GALNT18, PENK, PTPRM, B4GALNT4, MDGA1, TRIL, NXPH3, SEMA4D, LINGO3, B3GALNT1, LRFN2, NFASC, NRXN3, CPE, ADAMTS2, MDH2, FBLN5, LINGO1, GINM1, ATP6AP2, NRSN2, CACHD1, NLGN1, SELENOF, SCN4B, CBLN1, IGLON5, AP2B1, TMEM132D, VWC2, FABP7, VWA7, NRXN2, HAPLN4, GPR158, QPCT, ADAM11, EFEMP2, FBLN7, ATP1B2, FSTL5, NTNG1, CHI3L1, ST6GALNAC1, CHST10, IDS, EPHA6, LRRC4B, NPTX1, XYLT1, RGMB, B4GALT1, BDNF, EPHB3, NRXN1, NLGN3, L1CAM, ITM2A, NEFM, MIA3, AP1B1, CACNA2D2, CLU, BPNT2, ST8SIA3, GRIA2, ADGRL3, APLP2, CTSO, FGFR1, NPTX2, BTD, GBA1, SRPX, MGAT2, OLFML3, CHST15, GALNT13, FAM20B, NCR3LG1, MGAT5, ATP6AP1, APP, OLFML2B, H2BC21, LCAT, B4GALNT1, PLOD1, ADGRL1, PCSK2, ST8SIA5, BRINP1, ADGRB1, CHGB
Column: 12014_2024_9507_MOESM4_ESM.xlsx-Sheet2-Unnamed_25

Paper: PMC11437921 (part 14 of 14)
